Paper: PMC11277578
Gene lists read by software from the paper's tables and supplementary files (Rummagene). Names were converted to human gene symbols, whatever the organism studied; row order is not kept.

Column: jcm-13-04224.nxml-Table_7-Gene
Genes (16): ABCA4, CEP290, CNGA1, CNGA3, CNGB3, CYP4V2, LCA5, MERTK, MT-ND4, PDE6A, PDE6B, RHO, RLBP1, RPE65, RPGR, RS1
